Source: Rummagene, which extracts columns of genes from supplementary tables. Genes are given as human symbols even where the study used another organism, and not in the table's order.

Genes (22): MAB21L2, FOXE3, STRA6, PXDN, ATOH7, C12orf57, BMP7, BMP4, RARB, SOX2, VSX2, GDF6, SHH, RAX, OTX2, ALDH1A3, ABCB6, YAP1, GDF3, AR, PITX3, PAX6
Column: v1.xml-Table_1-Gene

Paper: PMC5193115
